Source: Rummagene, which extracts columns of genes from supplementary tables. Genes are given as human symbols even where the study used another organism, and not in the table's order.

Genes (15): AKT1, CSNK2A1, EP300, ESR1, GSK3B, HIF1A, MAPK1, MAPK14, MAPK3, PRKACA, PRKCA, RELA, SP1, TGFB1, TP53
Column: sj-pdf-1-bmi-10.1177_11772719241278176.pdf-4-SP1

Genes (14): AKT1, EP300, ESR1, GSK3B, HIF1A, MAPK1, MAPK14, MAPK3, PRKACA, PRKCA, RELA, SP1, TGFB1, TP53
Column: sj-pdf-1-bmi-10.1177_11772719241278176.pdf-5-GSK3B

Genes (9): AKT1, CSNK2A1, EP300, ESR1, MAPK1, MAPK14, PRKCA, RELA, SP1
Column: sj-pdf-1-bmi-10.1177_11772719241278176.pdf-6-MAPK3

Paper: PMC11418304
